Paper: PMC6905381
Source: Rummagene, which extracts columns of genes from supplementary tables. Genes are given as human symbols even where the study used another organism, and not in the table's order.

Column: v1.xml-TABLE_1-GENE
Genes (6): SNCA, GBA1, PRKN, PARK7, LRRK2, PINK1
